Gene lists read by software from the paper's tables and supplementary files (Rummagene). Names were converted to human gene symbols, whatever the organism studied; row order is not kept.

Genes (229): ENDOG, TPPP3, CCDC60, HSPBP1, KLHDC9, ERICH5, RHPN2, LRRC73, ZNF688, ODAD2, TMEM190, STYXL1, ZMYND12, HSP90AA1, DNAAF6, JOSD2, ALDH3B1, MGMT, GNA11, ARHGAP39, LAP3, IFT46, NQO1, CETN2, PLAC8, ARL3, PAIP2, CYB561A3, DPCD, TUBA4B, RSPH1, DYNLT2B, CAST, TUBA1A, TUBB4B, SPA17, ENPP5, CAPSL, SP110, GPR162, PPP1R14C, RPA3, TSTD1, MORN2, FAM81B, WDR54, CIMAP1B, B3GNT7, PSENEN, DNAL4, CD164, KIF9, IFT22, PLAAT2, SPAG16, DNAAF8, MAPRE3, FAM216B, DYNLT4, HIPK1, CCDC170, CFAP90, FUZ, DYNLL1, EFHC2, ENKUR, CIMAP3, UFC1, SMIM22, SOD1, DNAI4, ULK4, CST6, NME7, DYNC2LI1, FAM229B, MYO6, FOCAD, DYNLT1, HBB, STMND1, CIB1, CFAP276, LRRC10B, DMKN, CYSTM1, IFI27, SPMIP6, ALDH3A1, MTSS2, LYPLA2, RUVBL2, UNC119B, IFT57, PITPNM1, IFT43, DRC1, DYNLRB2, CIMIP1, AZIN1, IK, NAT14, HOATZ, ZNHIT2, CKB, POLR2I, RRAGA, PSCA, PRDX5, NME5, LRRC23, CSTPP1, VCF2, SLAIN2, IFT52, UGDH, LRRC34, DDAH2, UCP2, DAW1, PPIL6, C2orf81, CBY1, GOLM1, CFAP251, SSB, VWA3B, LRRC45, TSPAN1, PIERCE1, ANKRD66, CD59, KIF19, LIAT1, AKAP14, KCNE1, REPIN1, TCTN1, BASP1, TMEM254, RIIAD1, ROPN1L, IQCK, TMEM231, B9D1, MORN5, C5orf15, ECRG4, CFAP95, CRIP1, SAA2, PNMA1, GET1, MYCBP, DRC9, STOML3, LRRC46, HMGN3, TSPAN19, RUVBL1, C12orf75, CCDC33, PRKAR1A, RTP4, ZDHHC1, CIMIP2B, SRI, ANKRD37, TEKT1, STX2, FXYD3, FBXW9, CALM1, CIBAR2, ARLN, SPAG6, DNAAF3, CARS1, SNTN, MLF1, LXN, PLAAT3, C11orf97, DRC2, DNAAF11, PACRG, PRDX1, CFAP144, IQCE, WDR38, CYP4B1, FBXO15, RSPH4A, ODAD4, FAM174A, SMYD2, DNPH1, EZR, HS3ST6, ISCA2, AGR3, EBNA1BP2, COX7B, CCDC181, AHSA1, IGFBP7, RBKS, APOO, PLEKHB1, LRWD1, PIH1D2, GPX4, CCDC74B, RRAD, APOBEC4, DALRD3, NHLRC4, H2AJ, B9D2, KCNRG, CTSS, VRK3, CTXN1, DNAI7, CAPS, PPP1R7, EFCAB10, TMEM107, ANKRD65
Column: ppat.1009292.s004.xlsx-48hpi-Unnamed_2

Genes (13): MUC5B, PRSS23, SOX4, ODC1, AMOTL2, KDM6B, KYNU, AEN, CXCL1, SLC6A14, FNDC3B, MAFF, CXCL2
Column: ppat.1009292.s004.xlsx-48hpi-Unnamed_3

Genes (59): FGFBP1, DSC3, SERPINB13, SH3BGRL3, AQP3, KRT6A, S100A10, SERPINB5, CLCA4, GPX2, LY6D, S100A16, SDC1, KRT13, KRT15, FBLN1, ITGA6, MT1X, KRT4, LGALS7B, ZNF385A, S100A14, CAPG, LYPD3, CSTA, IL1RN, FAT2, KRT17, FABP5, COX5B, GLTP, ARL4D, SERPINB1, LAD1, S100A8, LGALS7, COXFA4, PHLDA3, PKP3, GPC1, HSPB1, KRT5, ACKR3, ATP1B3, CLCA2, SPRR1B, DAPL1, PKP1, CLDN1, TIMP1, ADH7, TRIM7, GPNMB, JUP, CA12, COX7B, SFN, SPINK5, S100A2
Column: ppat.1009292.s004.xlsx-48hpi-Unnamed_4

Genes (6): H2BC5, H1-2, BASP1, ATF3, RRAD, EZR
Column: ppat.1009292.s004.xlsx-48hpi-Unnamed_5

Genes (51): DSG3, S100A2, DUSP7, TP63, CA12, KRT17, FAT2, PLCG2, SFN, LGALS7B, CCND2, ACKR3, IGFBP6, CLMB, ZYX, GPNMB, ODC1, FBLN1, COL17A1, SH3BGRL3, KRT5, CLDN1, KRT14, PPP1R13L, IL20RB, APP, GABARAPL1, DUSP6, ITGA6, S100A10, THBS1, DSC3, TIMP1, CD109, FABP5, PLP2, LGALS7, FMNL2, NGFR, SERPINB5, TUBB6, S100A14, KRT6A, TOMM20, PLEKHG3, MYC, ADM, AHCY, KRT15, HSPD1, LOXL4
Column: ppat.1009292.s004.xlsx-48hpi_remdesivir-48_hpi

Genes (70): IL1RN, AQP3, PLP2, SPRR1B, COXFA4, HSPB1, KRT6A, S100A16, GPNMB, TMSB4X, MAOA, IFITM3, SERPINB1, GLTP, CXCL8, RARRES1, KRT5, PLCG2, ACKR3, CSTA, ANXA1, KRT16, APP, KRT14, SLPI, ATP6V0B, TP63, HLA-DMB, IGFBP6, PI3, KRT17, CEACAM6, KRT18, HSPD1, SPTSSB, S100A2, VMO1, FAM114A1, MAFF, PHLDA3, S100A8, DSC3, ALDH1A3, KRT15, LYPD3, COX7B, ITGA6, SERPINB5, NGFR, KYNU, SCGB3A1, CXCL2, ST14, MYC, DUSP7, ODC1, GPX2, SOX4, CLDN1, SCGB1A1, COL17A1, KRT7, S100A10, CTSC, CLCA4, SFN, FMNL2, RARRES2, COX5B, MSMB
Column: ppat.1009292.s004.xlsx-48hpi_remdesivir-Unnamed_1

Genes (46): CXCL1, ZG16B, MUC5B, CFTR, HLA-DMB, LIMA1, CEACAM6, TSPAN1, CD74, XBP1, EPCAM, LYPD2, SCGB1A1, PI3, RARRES2, MYO6, SLPI, LXN, ALDH1A3, PIGR, HLA-DRA, UCP2, CXCL6, SLC34A2, IGFBP5, H2AJ, GOLM1, CTSC, CPD, SLC12A2, ATP6V0B, PRSS23, CAPN13, FAM114A1, BPIFA2, CP, KRT7, RARRES1, TMEM45A, VMO1, C3, MSMB, SLC4A4, PLK2, PSCA, SCGB3A1
Column: ppat.1009292.s004.xlsx-48hpi_remdesivir-Unnamed_2

Genes (218): SLPI, STOML3, DMKN, FAM114A1, TUBA4B, STMND1, CCDC33, EZR, DNAAF11, EFCAB10, HSPBP1, ANKRD66, IFT46, RSPH4A, REPIN1, CIMAP1B, TCTN1, RRM2B, CD164, ENKUR, HSP90AA1, RHPN2, SDHC, MSMB, PRDX5, FAM229B, DRC9, SPAG16, NQO1, C11orf97, CYB561A3, DYNLL1, RUVBL2, FAM174B, ALDH3B1, TMEM107, CFAP90, GNA11, ARL3, IFT57, DRC2, CTXN1, CALM1, DNPH1, DYNLT2B, IFT43, LRWD1, POLR2I, CCDC170, RRAD, DALRD3, ALDH3A1, FOXP1, CCDC74B, FXYD3, IFI27, HOATZ, CIMIP2B, CTSS, RUVBL1, CAST, MAPRE3, CCDC107, GOLM1, LRRC73, HLA-DRB1, KIF9, ARL6IP5, TSTD1, TSPAN1, CIBAR2, CYP4B1, SMYD2, CSTPP1, ZNHIT2, TEKT1, CD9, SCGB1A1, ODAD4, ATP6V0A4, UGDH, H1-2, LAP3, LRRC23, ANKRD37, HIPK1, DYNLT1, HMGN3, PRDX1, FAM174A, TUBB4B, PIGR, UCP2, BASP1, MGMT, VCF2, PPP1R7, CFAP95, ECRG4, H2AJ, DYNC2LI1, CFAP251, KIF19, DNAI7, RSPH1, CARS1, DNAI4, ANKRD65, ODAD2, OSBPL1A, PPIL6, TSPAN19, DYNLT4, LRRC34, VWA3B, MTSS2, LIAT1, SOD1, DPCD, IQCE, HLA-DPA1, GET1, LRRC46, CFAP144, SPMIP6, NME7, SAA2, B9D1, PACRG, RIIAD1, MUC5B, HILPDA, WDR54, ZDHHC1, COX7B, AGR3, LYPD2, MYCBP, DYNLRB2, DNAJB2, SPA17, PLAAT4, SLC34A2, ENPP5, SMIM22, ISCA2, GPR162, C12orf75, CETN2, STYXL1, MLF1, CIMIP1, AHSA1, LXN, WDR38, MPC1, CIMAP3, ROPN1L, CFAP276, SSB, APOO, PRKAR1A, MYO6, B3GNT7, IFT22, TMEM190, VRK3, ENDOG, CKB, CRIP1, CCDC181, CD59, AGPAT2, PLAAT3, EFHC2, IK, ARHGAP39, TPPP3, HLA-DRA, ULK4, DDAH2, CST6, MORN5, ARLN, ATF3, DRC1, PSCA, AZIN1, CD74, UFC1, PAIP2, MORN2, IGFBP7, PLEKHB1, CAPS, IQCK, CYSTM1, SCGB3A1, GPX4, LRRC10B, TUBA1A, DNAAF3, SRI, CIB1, FAM81B, FBXW9, CAPSL, PIERCE1, PLAC8, PSENEN, TMEM231, FAM216B, NME5, AKAP14, SNTN, C5orf15, RPA3, SPAG6
Column: ppat.1009292.s004.xlsx-48hpi_remdesivir-Unnamed_3

Genes (23): IFITM1, CA12, PLAAT4, TGM2, LAP3, SLC6A14, CD74, C3, DYNLT1, IFITM3, IFI27, SP110, LGALS9, CX3CL1, HLA-A, LIMA1, CP, IGFBP5, PLAC8, FBXO32, TMSB4X, RTP4, SCARB2
Column: ppat.1009292.s004.xlsx-48hpi_remdesivir-Unnamed_4

Genes (2277): JPT2, SPCS1, IFITM3, CD9, TMBIM6, HSPA1B, MT1X, TSNAXIP1, AOPEP, ARHGAP18, GLTP, ATP12A, ADSS2, MTMR12, FANK1, ANXA10, PRR36, CSNK1A1, MMP13, TP63, PMAIP1, ETNK1, CROCC, CANX, CD81, MED21, DNAAF11, RPL12, SOX9, GTF2E2, B9D1, TRIM2, NUDC, TES, RPL8, DDX17, ZNHIT6, RPS11, MDK, CIRSR, LDHA, C11orf96, CKB, TMEM63A, TUSC2, SCD, NDUFS6, MCRIP2, CFAP210, TPT1, FLNA, ZNRD2, MUC20, HNRNPA2B1, CFAP44, MT-ND2, ISOC2, TRAK1, XPNPEP3, LRTOMT, KLF2, SERINC5, RAB36, CD99, CLDN12, CYSTM1, LAMB3, DSC3, NEK11, TXNIP, UBR5, EEF1D, LIPH, RPL24, SFXN3, OGA, ZBTB4, IFT25, CABCOCO1, TINAGL1, ZNF431, COX6B2, ZBTB43, SPATA13, PHLPP1, SH3D19, BASP1, JUN, FAM221A, ZYX, PDPK1, PDIA4, PRNP, METTL27, PLAAT4, MIS18BP1, SIGIRR, GMDS, CAP2, TSPAN3, PPP4R3B, APOL6, FBL, MMP14, GLI3, AKR1C1, KMT2E, TCP11L2, HNRNPF, CAPS, ANKUB1, DYNC2I1, CPD, EIF5A, INTS3, SAR1B, TGM2, TUBGCP2, TULP3, RAB25, UBR2, SLC44A4, KDM6B, FOS, MYH9, UQCRQ, SLC38A1, TPM4, BAIAP3, MAL2, LXN, NTN4, ANKRD66, CEBPD, MANF, S100A10, CTXN1, ISG15, TUBB2A, ARHGAP5, ATG4B, KPNA5, CTNNA1, SCPEP1, TEKT1, TFAP2A, DDIT4, RASD1, RUNDC1, RICTOR, ZFAND2A, SLC25A4, PPM1H, VEZF1, ETHE1, KNDC1, AK7, ATP5F1E, CFAP100, PRDX3, TOGARAM1, RBM14, MBP, FADS1, CYP1B1, NOTCH3, DNAJB1, CFAP73, CFAP57, COX6B1, EHF, SPEF1, BCL6, NDUFB1, S100A13, SPCS2, SDCBP, MEAF6, MGMT, CC2D2A, CCDC187, EFHB, RIC3, FDXR, JHY, LIMCH1, CTBP2, TSC22D3, SUDS3, SFN, MTHFD2, FAM53C, AGR3, DSP, EMSY, VEGFA, UNC93B1, DHRS9, FAM107B, CFAP65, TMEM259, CC2D1A, IER2, IGF2BP2, ATP5MJ, BICDL1, ERICH3, CFAP43, TUBB, TMEM219, SREK1, RETREG1, AQP3, RAC2, SMYD2, DUSP7, SELENOP, GFPT1, SCAMP4, CSNK2A2, KPNA3, HSBP1L1, PTBP3, RNF130, TRMT112, COX8A, KRT6A, ARL4C, RB1CC1, B4GALT5, PTGES3, DNTTIP2, CDC42SE1, RPL27A, ACO2, CIMAP3, TOGARAM2, CIPC, BICDL2, KRT23, TMEM50B, TMEM238, CFAP53, SPATA18, CSTA, DDAH2, EIF4EBP1, CCDC78, TGFB1I1, PTHLH, SACK1A, ZDHHC7, ZNF428, RABAC1, ACSL3, SSR3, EPB41L4B, PPP1R13L, SETD5, NBR1, PPIA, JARID2, PJA2, SERPINE1, SEMA4B, IST1, IK, FOXP1, DUSP1, GCHFR, ZMYND12, PHLDB2, IFT46, STK36, GCC2, LRRC73, RPLP0, KRT19, RABGAP1L, WDR19, POGZ, SAA2, RPL26, KDM2A, ZBTB20, TTC9, NBL1, PPID, CAST, SNAPC3, PPOX, FUZ, S100A16, OCLN, STARD10, ASPH, GPX8, ECRG4, SUGP2, AKAP13, FAM174B, ID1, ZC2HC1A, RUFY3, TRIM29, YWHAE, CHD2, PABPC1, RPS15, PSMA7, CXCL17, RCAN3, NME5, DDB1, ZNF638, IFT140, PPP1R15A, GPAT3, SDC1, FAM184A, PPP2R2A, NR2F6, DNMBP, IFT80, SPRR3, RPL18, H2AZ2, NFIA, LIF, NME3, ENOSF1, TPPP, NDUFS8, SYNE2, POLR3K, RPS9, HACD4, ANKRD26, CXCL3, SNORC, RPL10A, MLF1, MSMO1, ITGB4, SRD5A3, CHST9, CPEB4, ENO1, AHNAK, RBPJ, LRRC75A, PNKD, NFX1, MIEN1, TENM2, ATP6V0D1, PHLDA3, HEY1, DNAJA1, EFCAB12, ELF3, RIMS1, PRR29, PHIP, RPL28, TEX26, GET1, ATP2B1, GPX4, BAZ1B, TAGLN2, MFSD6, ARG2, PPP1R7, CCDC33, MAP3K13, N4BP2L2, SUMO1, CSNK1G2, SPATA6, RFX3, AREG, SSBP4, FAM3C, WDTC1, SACK1F, NUDT4, HOATZ, ARID1B, RPS29, WNK1, SNX3, MAFF, KLHL24, CD59, TTC3, PNPLA2, POLR2I, C9orf72, RAPGEF2, TNC, PMEPA1, DIP2A, ELK3, ZFP36, NCK2, DYNLT1, SUGT1, NFKBIA, VRK3, INTS10, CARS1, KLF5, EZR, WDR45B, YPEL3, PEBP1, MS4A8, GCLC, RPL23A, EVA1C, ZBTB38, C11orf16, SLC3A2, GADD45B, BBX, EMP2, SPATA6L, SDC4, RARRES2, CHORDC1, NDRG2, PITPNM1, STK33, RPL7, ADH7, P4HA2, CYB5A, FAM120A, TBC1D7, ANKZF1, CREB3, CFAP90, SERPINE2, RPL14, CLU, MRPS21, DNAAF4, EIF4B, MAPRE3, SEC31A, PLXNB2, ADGB, CMPK1, MYL6, CD74, PSMB9, PTGS2, HDAC7, MGAT4B, CHCHD10, CFAP77, DRC4, VMO1, ATP6V0B, CFAP298, KATNIP, FAM3D, CHST1, HSPA4, ANKRD36B, ALCAM, SAXO6, BCAM, ATP1A1, SUN1, H3-3A, CD14, MLXIP, ACTG1, BPIFA2, PDLIM1, ALDH1A1, PLCD3, VPS13C, RSPH4A, IFI27L2, RPLP1, VDAC3, ARMC2, DRC12, BMP2, LEPROT, TMC5, DLEC1, RPL7A, ACKR3, HSPA8, CDKN1A, ICMT, ERGIC3, CEP89, EIF3D, LAMTOR2, HSPBP1, UACA, CES2, NRARP, PROM1, IL18, GON7, EGFR, ODAD2, DLG1, CDH3, MAP2K3, OSTC, POLR2L, MRPL14, EVL, TMT1A, RARRES1, DUSP4, GDA, SPTBN1, RPS10, TNFAIP3, DNAJB6, RPSA, RAB11FIP1, CEP83, CAPN12, PHTF1, PALLD, KRT17, PYCARD, CCDC170, FOXC1, GPRC5A, RPS17, AKR1B10, MRPL18, BTG3, TAF1D, MRPL40, SNTN, PNLIPRP3, TUBA4B, COPG1, AHNAK2, DYNC2I2, CST3, CD55, CBLC, ARLN, METRN, RPL34, C22orf15, APIP, ACADM, THBD, CFAP47, PSCA, KLHL5, FARP1, LAMC2, NDUFB10, DEGS2, ANKRD36C, RRAD, NME4, TP53BP1, ABCD4, ARPC3, HEATR5A, CLDN4, AGPAT2, UQCR11, HIBCH, PLCE1, NDUFC1, MT-CO3, IQGAP1, RACK1, TMEM213, ADH1C, RNPEP, TMED10, GNA11, MOK, ARL3, VPS35, HK1, TMEM208, FBXO32, EPAS1, WDR73, FZD6, TMC4, NIBAN1, UBA52, SERPINB4, SPRR1B, ZNF273, IMPDH2, RASAL2, MRPL23, UBE2V2, PLPP2, RBM47, IFT43, MYO5B, FOXN3, HIPK1, CHST6, IFI27, BCCIP, AKAP14, SRP54, STRBP, SESTD1, PTPN12, TMEM125, DNAJC1, CLIC6, WHRN, HLA-DRA, CENPW, PDE4DIP, HNRNPL, CERS6, CETN2, PLEK2, NRP2, H2AZ1, NDUFB3, NDUFS7, NUCB2, STOML3, WEE1, GOLM1, ANKRD37, CYBA, TUBA1A, PROM2, DHRS7, MAPK10, MAPK3, PI3, MUC16, JTB, FOXA1, HSPB1, SMIM22, CEACAM5, CLDND1, DENND2C, IFITM2, BPIFB1, NOP10, CLDN10, NICOL1, AHSA1, CCDC66, DNAAF3, RPL35, CDK5RAP2, TKT, IRF2BP2, SAXO2, EPCAM, HP1BP3, MPC2, LENG8, SACK1H, SAMD1, ENAH, RNH1, SORBS2, IFT172, ENDOG, NEBL, ALOX12, CDK2AP1, TNFSF10, RPS20, PGM2L1, NUP50, LCA5, CNTRL, PAPOLA, RPL13, HS3ST1, RPS3, ATP9A, GDE1, FAU, HMGA1, DNAL1, SCNN1A, G6PD, TTC21A, BAZ2A, ATP2A2, COX7B, LCOR, EIF3L, PSMA1, DRC8, FGGY, ARHGAP39, GNPDA1, CCDC88C, DMKN, ARMC3, CFDP1, TANC2, OMG, TSPAN6, HSPA5, CYP4F3, SPTY2D1, PARP14, BAG1, SAP18, MRPL42, S100A9, FSCN1, RHOBTB2, SMARCA2, MT-ND1, COQ4, LPIN1, WSB1, MT2A, CIMAP1B, KDELR1, SOD2, MED25, RPS2, SLC60A1, SDR16C5, H2AJ, LIAT1, TMEM205, MEF2A, TNFRSF12A, RAN, NHSL3, METTL26, FOXJ1, DNAH6, RPS3A, ADD1, STN1, SRSF9, COPA, FAM227A, KLF3, ORAI2, FXR1, CACYBP, ENPP4, DDX3Y, SEC14L1, DYNLT2B, TDRP, RNF19A, PTMA, PLIN3, GPR162, DUSP10, HES1, UBC, SLPI, CAB39, MXI1, NTHL1, PDXDC1, ENKUR, ITGAV, CFAP276, ENKD1, CCDC28A, BBLN, CLMB, PTGR1, RBBP8, ATP5ME, AURKAIP1, CHI3L1, SMIM14, FBLN1, BBS5, PPTC7, SLC35A3, ROMO1, MSMB, EIF2AK1, ODC1, DHX57, SPIRE2, KLF6, MYEF2, TMEM54, TFF3, ZNF581, MT-ND3, CORO2A, DDX42, CCDC34, TP53INP2, COX5B, CREB3L1, INHBB, ARL13B, LRP11, GNAS, CAT, TSGA10, APOO, TLE5, VIM, UFC1, XPNPEP1, YWHAH, COG7, DGLUCY, C21orf58, SYNE1, DSG2, MT-CO2, SLK, GAPDH, CFAP157, BCLAF1, KIF27, RPL9, CCDC74A, CTSD, RPS4X, SPPL2B, SQSTM1, MT-ND5, HIBADH, FBXW9, CLSTN1, UPP1, TMEM190, SPATA17, ARL4A, FXYD3, CLMN, OGFR, NOTCH1, SPACA9, CCDC80, WNT7B, PCSK1N, TEX9, SYTL2, AVPI1, CAPN2, TCN1, DNAI3, NFIC, RUVBL2, MICOS13, IDI1, USP33, HOMER3, CALM1, CREG1, AHCY, FGFBP1, GNE, KIFAP3, UBL3, PKIG, MBTPS1, MAP1LC3B, LYPD2, OTUD7B, FIS1, DHX40, ANKRD54, CCDC146, DNAI1, PRKAG2, ALKBH5, ANP32B, POLR2B, CLXN, ACTN4, SSB, MT-ND4L, HERPUD1, CSNK1E, HSPA1A, SLFN11, NAP1L1, RHBDD2, ATP8B1, NFIB, HSD17B2, EXPH5, CLCA4, ZNF106, TSPAN1, SYNGR2, IGF1R, PIR, CDCP1, COX6A1, RIIAD1, TMF1, CCDC69, CDS1, TIMM10B, PLAU, WFDC2, ERMP1, GDF15, NAT14, ARL4D, ABCC1, ANKRD10, ATP5MF, C6orf118, MKNK2, SERPINB5, SKIC8, COX7A2, LAYN, RPS27L, DNAJB9, NAA38, BLOC1S1, IQSEC1, APPL2, CCDC39, TCTN1, LURAP1L, TTC17, MRPS31, DNAI4, SMAD3, MPP7, RESF1, IFNGR2, CALR, TUBA1C, NHERF1, CP, LRP10, ELOVL5, DHCR24, HSP90AB1, KRT16, DRC3, CEACAM6, EFHC1, ATP6V1D, LGALS3, DNAH9, FOXQ1, MDM2, CEP95, JKAMP, CLIP1, BPIFA1, VSIG2, EIF3E, KYNU, NKTR, CCDC191, KTN1, PPME1, CFAP184, EMP1, SNX29, PPP2CB, C20orf96, ELOB, GAPVD1, CFAP70, CLINT1, DYDC2, FA2H, IRF6, SYAP1, RPL22, TECR, MUC15, ZNF680, RHPN1, DOC2A, PCSK5, EIF6, PKD1, GON4L, MAPK6, STING1, TMPRSS2, SLC12A7, H1-10, SLC9D1, C6orf62, ATRX, VMP1, FAM114A1, TMEM68, ACAT1, GSTK1, RPS5, SF3B2, CFAP251, MAT2B, SGMS2, RAB5IF, TPM2, SPRR2D, URB1, PSME4, P4HA1, FTO, TSLP, MITF, NUAK1, ATOX1, ZBTB11, BAIAP2, NDUFB2, FMNL2, EIF4G3, FAM162A, SPAG16, MACC1, IL32, KIAA0513, FABP5, KPNB1, C11orf97, RNF19B, MPST, BTF3, VAPA, PKN1, GNB2, RPL37A, TPRG1L, TYMP, ANXA5, CA12, BAZ2B, CFAP119, NDUFV2, SCGB3A1, PPP6R1, TTLL10, PROS1, RERE, UBAC1, ZFP36L2, ANKRD42, POLD3, VILL, DNAH10, DMXL2, ATP6V1F, GPX2, BUD23, IRF2BPL, ZNF875, ANK3, CTNNB1, ZBBX, SMARCA4, FNDC3B, NEK5, RPS19, LDLR, ERRFI1, CLK1, BCAS1, POC1B, TNFRSF19, RAD9A, SYT7, CDC42EP5, METTL16, MAOA, MORN1, TACSTD2, CLDN3, RRM2B, DNAH5, FOSL1, CAPS2, S100A6, MT-CYB, MARCKS, SLC6A6, ABI1, MT-CO1, HPGD, SERPINB1, TFRC, CRY2, SPRR1A, DPY30, CEMIP, CFAP74, FAM174A, TXNRD1, STMND1, RALGDS, RPS25, PLEC, RPL18A, SSR4, IFRD1, MTCH1, VAMP8, DRAP1, HMOX1, IRF3, WDR38, NUMA1, FRMPD2, MAT2A, RHOBTB3, JPT1, NSD3, SREBF1, SEC23IP, CAV2, STAT6, CCDC17, GPT2, LTBP4, TCEA1, SELENOS, TRIB3, ST3GAL1, MAPK13, TMSB4X, HEBP1, MTSS2, TMEM87A, RBMS1, UGP2, PRELID1, DNAJB2, ACTB, PDIA6, YWHAG, MUC13, SLC27A2, GLIS3, USP8, RBP1, EIF3H, TIMP1, HERC4, ARID4B, MACF1, GRPEL2, DNAJB13, FAM229B, KIF5B, RPS7, DNAH12, WDR49, HILPDA, MBOAT2, TPD52L1, IFT81, IFT27, MT1E, CCDC107, UCP2, CCPG1, RAPH1, MINDY2, TUBA4A, LAMA3, TRAF7, TJP3, ZMYND10, S100A11, TMEM232, ABHD3, S100A14, CKLF, PLS1, TM4SF1, DRAM2, S100A8, ADD3, EPS8, KRT7, BANF1, UBXN10, HLA-B, ARTN, RPL6, OSBPL9, SLC2A4RG, MYCBP, JUNB, DRC9, ARGLU1, OCEL1, UBE2H, FAM47E, ZNF440, AKR1C3, SLC35A2, SAT1, GJB2, HIVEP1, MARK3, STIP1, TRIM22, AKNA, COL21A1, BBS2, MSN, PIGR, GLIPR2, PHYHIP, ADAR, ARHGEF28, OSBPL8, HAGH, KIF3B, FLNB, ALOX15, RAC1, MPZL3, CYP3A5, ZBTB18, MAP1LC3A, ZNF267, TMEM165, RPS27A, CXCL2, RASSF8, EMC3, SPG11, PIH1D2, DAPP1, TMSB10, SELENBP1, CIMIP1, CFAP126, FUT2, CDC50A, INSR, GIPR, NRG1, PLAAT2, RPL23, GBP3, PLAUR, CFAP54, CFAP45, THBS1, CCNDBP1, CRACDL, IFT74, DNAJC3, NDUFB4, PRKAR1A, ABHD11, TPPP3, INAVA, RUVBL1, ZDHHC13, VDAC2, DNAI2, HSP90AA1, XPO1, CCP110, RPS4Y1, ATP1B3, CCDC181, KRT10, IKBKB, DNAJB4, PRSS22, CIB1, SCCPDH, DESI1, MORF4L1, ZMAT3, RAB27B, SYNGAP1, UBB, PRRG4, AP1G1, BMAL2, IFT54, PLAAT3, GSN, SERF2, RNMT, LMO7, HSPE1, ADA2, CHL1, MTDH, SOX4, EEF1A1, ATXN1, CDHR4, LRRC8A, POFUT2, UFM1, HSPD1, COA3, LMAN1, IDS, TMEM45A, AMIGO2, CSTPP1, KPNA6, RND3, SERINC2, PIERCE1, OLA1, AZIN1, PLP2, NDUFA1, LZTFL1, UPK1B, CES4A, HMGB2, UBXN11, GPBP1, KMT5C, SIX1, PTP4A2, CPM, EML2, ACTN1, ST6GALNAC1, MACROH2A1, KIF13B, ODF2L, CAPSL, AQP4, CD63, TEAD1, MTUS1, DCAF12, VSTM2L, VCF2, AHCYL1, IDH1, ATP5PB, EEIG1, RAB11FIP4, BAIAP2L1, CCDC88B, MRNIP, SRP14, MDH1, NHERF2, STOM, KLK11, VOPP1, DUSP18, SERPINA1, SH3BGRL, MAP1B, TP53INP1, CFAP46, APLP2, TMPRSS4, RPL38, PPIB, RER1, PTOV1, CCDC60, NDUFC2, GJA1, PUM1, SLC34A2, BDH2, C12orf75, COL17A1, RAB32, CXCL8, ALDH3B1, CXXC5, SERPINB13, CPLANE1, RPL21, CEP97, CCDC180, ADGRF1, SOX15, UTRN, EGR1, ABI2, MICAL3, TSC22D1, DKK3, RPL5, AGR2, TMOD3, MED15, TCF7L2, TUFM, IL1A, GFER, CST6, PTMS, TMEM106B, NDRG1, COXFA4, CLTC, HES6, SMG1, STK40, MGST2, CMTM6, CD164L2, SCP2, ERGIC1, RPL41, KIF9, KIAA0319L, ITGA2, MMP24OS, YWHAZ, DRC10, NOB1, SETX, RASEF, GAN, RPL13A, BEX2, PLTP, CHMP2A, MPRIP, ARF4, HEXIM1, SESN3, TSPO, KIF21A, CFAP36, MSI2, FST, SKP1, RPS13, TCF25, SLC16A7, ACSS2, LMO4, LRRFIP1, ANXA3, SELENOM, GOSR1, KRT15, CEP126, ASXL1, NUCLEOLIN, RDH10, HBEGF, IDH2, EIF2S3, RPGR, IL20, IFT122, DDX24, MAP3K2, MPC1, GLUL, RALGAPA2, ANXA7, B2M, TRA2A, IL20RB, NWD1, MPDZ, LY6D, MYL12A, PTPN14, GOLM2, INPP4B, PHLDA2, COMTD1, CES1, LMNA, F3, ZNF165, DYNLT4, MORN3, ZSCAN18, OSCP1, DCDC1, FBLIM1, CTSH, INSIG1, CCDC40, GCNT1, S100A4, CLDN7, EMP3, NAMPT, CD109, ZNF487, CFAP299, GLRX, CAMSAP1, ST14, DGKH, NACA, CHMP5, CCDC85B, RPL10, MAST4, TMEM41B, TNRC6B, MAK, DIXDC1, SRI, LAD1, DEDD2, IQCE, HS3ST6, ITGA3, PPP1R15B, PILRB, CALCOCO1, DRC1, EEF1B2, CFAP300, CAPG, TTC39C, PRRC2C, CCDC186, PFN1, MID1, PDXK, IFT22, RPS18, EFNB1, DRC2, PTBP1, FTH1, COX6C, CRIP2, RPL4, CDK13, LDLRAD1, INPP1, NSG1, LRRC46, TNFRSF14, RPL3, SF1, TRNAU1AP, SPINK5, STYXL1, RPS27, TSTD1, RIPOR2, PLIN5, FTL, MUC4, EXOC4, ABCA13, RAET1G, MAP3K19, DYNLL1, MYO5C, BAG5, CALM3, DNAH11, DNPH1, KLHL28, FOXO3, SACK1B, IER3, KIF3A, AK9, CALM2, CFAP96, RPL31, IGBP1, CRYAB, POLR1D, SMAP2, TM7SF3, ULK4, FHAD1, PHGDH, DBI, SPAG1, PAIP2, AKAP8L, MUC1, DYNC2LI1, RBM39, SLC11A2, FERMT1, MYO1D, DUSP5, DNAAF6, ABHD2, LSM4, KLHL6, ADAM17, CYP4X1, RPS14, HEBP2, EREG, LAMTOR5, ROPN1L, SUCO, DNAL4, MSRB1, HMGB3, NECTIN4, EPHX1, SLC7A8, GNG12, SYTL3, ASS1, TOB1, GFM2, CNDP2, CFAP263, TRIB1, RPL19, G0S2, MRPL33, PTPA, IFTAP, SLC25A6, ODAD4, ABCA5, IBTK, DUOX1, NET1, S100P, COPB2, CD24, PABPC4, AKR7A2, MISP, ANXA1, TPGS2, CELF1, RP1, ETFB, ST13, TSHZ2, LRRC34, ARFIP2, HECTD1, RNF114, SERPINB6, SAA1, ATF3, NUPR1, SEM1, GRAMD1C, CYP4B1, FANCE, HAGHL, FOXO1, ITGB1, HIF1A, CCDC190, NUDT5, CREB5, KRT18, IFI6, RFX2, PGAP1, SLC16A3, IGFBP6, RPL15, CBX5, SPAG6, GDI1, MATCAP2, MYC, DAZAP2, GPNMB, RPS12, GPR107, SLC20A1, MAP9, NFKBIZ, UGCG, CSTB, NECTIN1, HPS5, PDLIM4, PACRG, LGALS7, EMB, TCIM, PLEKHG3, CCND1, SRGAP3, AKIRIN2, NARF, B4GALT4, MIDN, UQCR10, MICAL2, CIMIP2B, SCGB1A1, PIM3, SLC2A1, SOWAHC, CXCL1, FAM13A, S100A2, ZNHIT2, TMEM92, CFAP221, CFAP69, CDKN1B, CTSC, SSH1, MNS1, LRRIQ1, CCNO, MGST3, SEC61B, PRDX5, GGA1, EEF2, KIF19, SPATA33, MORN5, DNAI7, IRF1, TTLL5, IGFBP2, TMEM184A, SHROOM3, RPL27, NOP53, CCDC157, SPMIP6, GSTA2, ASAH1, ODF2, CFAP144, PRDX6, NME7, DSE, ICA1L, TUSC3, MBOAT7, P4HTM, PFDN2, JMJD1C, SLC7A2, PTPRF, IL1RN, AFF1, LRP1, NAP1L4, TTC29, MGST1, SNRNP25, IFT88, RHOB, ANXA2, HSD17B7, PSMG3, ABCC3, LRRC23, ALMS1, CTNND1, ADM, IER5L, TUBB4B, IGFBP5, PRSS12, C7orf57, NDUFS3, LRRC71, GSTP1, ANKRD13D, CENPM, C1orf56, UBXN7, GAK, FKBP9, MPHOSPH6, EPS8L1, COX5A, ODAD1, MVP, ARL6IP5, JUND, ABRACL, ANXA11, DNAAF5, BAG3, KCNK1, HNRNPU, EIF3M, SLC4A4, SLC25A29, DENND6B, NPEPPS, CAVIN1, APBB2, TSPAN19, MOB1A, IFT56, AP2S1, RPL22L1, BAALC, FAM81B, EIF1B, HLA-DPA1, SARAF, EP400, RPL36, RPA3, CARHSP1, C5orf15, SDHC, TMCO1, CKAP4, FAM216B, IQCK, LRRC10B, MICALL1, BTG2, SERPINB3, APP, PGAM1, ACOT7, PGRMC1, GSTA1, NCF1, NDUFA2, ABCC5, SPAG8, ATP6V0A4, PLIN2, GSDMD, REPIN1, TMEM123, GRN, ZG16B, ACYP1, SLC35E1, CRIP1, EIF1, PTGES2, CITED4, NELFE, AGO2, SLC39A6, PPP2R2C, RPS23, PLXDC2, RRAS, PLEKHH3, KCTD12, AKAP9, TRPV4, SPINT1, SPEF2, RABL2B, PLEKHB1, STARD4, IRX3, VWA3A, ATP1B1, TMPRSS3, SDCBP2, CDC42, DDX5, TSPAN8, DENND2B, DZIP3, ADIRF, PER2, CYB561, TPBG, SAFB2, PNRC1, NFE2L1, DNALI1, FEZ1, PRKAR2A, ALDH1A3, CYB561A3, DYNLT5, CRAT, RHOV, PCK2, PPP1CB, TUBB6, FER1L6, ARHGAP42, SERPINH1, RPL39, SH3BGRL3, TRIM56, STOX1, NDUFB7, B3GNT5, ATXN2, NQO1, PDCD5, ABCD3, IFT57, LCN2, ZDHHC1, PDLIM7, GSTO1, TSPAN13, INTU, HSP90B1, PRKD2, KHDC4, ALDH3A1, LRAT, AGTRAP, RPLP2, BBOF1, ZKSCAN1, MARF1, PLPPR3, SMDT1, TNFAIP8, GRAMD2B, AHI1, RPL11, SLC7A5, SAMHD1, CRTAP, SPA17, FAT2, MED10, EFHC2, RPL37, DEFB1, BZW1, RIBC1, IQUB, HSPA13, CFL1, DST, KLF13, SPTAN1, FAM161A, COX14, LRRC8E, TMEM107, STEAP4, GRIN3B, PFDN5, TAX1BP1, ZNHIT1, KDM5B, DPCD, DUSP6, SUPT5H, RPS15A, NDUFAF3, NGFR, HSBP1, RPS24, TC2N, KPNA1, NANS, ME1, MMP10, PCM1, ANP32E, RPL35A, SRP9, PGD, UQCRH, MT-ATP6, TACC2, PITX1, UBL5, LAP3, TEKT2, CFAP95, MBNL2, HLA-DRB1, CEACAM1, SSU72, MAML2, CLIP4, RGCC, RPL30, HMGN3, ITGA6, CDHR3, IFT38, LY6E, MKRN1, RHPN2, BCO2, NPM1, GTF2I, RSPH1, GK, POR, TGM1, ATP5IF1, NRIP1, TMEM231, DYNLRB1, TFPI2, GADD45GIP1, TXN, SSR2, CCL20, FDFT1, ABLIM1, PPIL6, LLGL2, RPL32, TMEM67, PLAC8, CLEC7A, CAMSAP2, SPATS2L, AQP5, CIBAR2, DCLRE1C, CEBPB, LRBA, PLCB4, HES4, STPG1, PLXNB1, SPP1, SIX4, DHRS3, DYNC2H1, KLF7, ALDH2, RPS28, SOD1, DDX21, RHEB, EIF1AX, DNAH3, ITPR3, CD164, TNFSF9, DNAH7, LARP6, TLCD4, HNRNPA1, NSUN7, LYPD3, RSPH3, WDR90, ARPC5L, SLC5A3, UBA6, MAP1A, LMLN, MUC5B, ARHGAP32, DDAH1, GOLGB1, OSBPL1A, HSPA4L, UVSSA, LIMS1, SLC27A1, EVI5, FXYD5, EFCAB10, DDIT3, HSPA6, EPS8L2, BIN3, PDCD6IP, RSPH9, MDM4, H4C3, IARS1, VWA3B, ZNF664, RPS26, IGFBP7, TIPE1, HACD3, EIF3K, IRF2, CCND2, ST6GAL1, C5AR1, PNISR, DNAAF1, SQLE, ECT2L, LRRC4, SANBR, DALRD3, SLC38A2, ST6GALNAC4, NEK10, EWSR1, UBAP2, NAA20, SOAT1, TGIF1, DNAJA4, RPS16, LYN, SPIRE1, KRT14, DSG3, PRDX2, C19orf33, ZFP36L1, CGN, KMT2A, F11R, COX17, SLC25A37, TMEM45B, UGDH, DCAF5, NDUFA3, PRDX1, PHF20L1, CLDN1, BCL2L1, RSL1D1, SLC4A7, CFAP52, CYP24A1, CALD1, CCDC30, MFSD1, IFI16, SLCO4A1, ARPC2, NRDC, SPCS3, AKR1C2, OCIAD2, CTSB, CYB5R1, MRPL41, DNAH2, NMB, MRPL34, CSNK2A1, DIAPH2, COPRS, TCP1, TSC2, MYO6, GCLM, ARFGEF3, HMGCS1, MORN2, PRR15, ORC4, TCTN2, ERBB3, DDR1, WDR54, RABL2A, SULT2B1, DSTN, CCDC74B, SHC1, HYDIN, DAW1, LDHB, NCF2, RPL29, CFLAR, ATP5MG, TIMP3, PALMD, PHLDA1, FBXO34, CD44, MAP4, PSME2, RPL36A, TOP1, HLA-DMB, CSPP1, NBEA, MECP2, YWHAB, HAS3, B3GNT7, TENT5A, RPS8, MARCKSL1, SECISBP2L, CASP7, MYO1E, MICOS10, CFAP91, DYNLRB2, MLPH, MET, CISD1, C6orf132, PTRH1, CATIP, PSMD7, SLC4A11, RPS21, SHMT2, PRR13, SRSF4, NPHP1, RPS6, RAB10, PRSS23, MPZL2, PLEKHS1, ARPC5, SPDEF, IQCB1, DPM3, CTSS, PSENEN, BSPRY, ENSA, CMYA5, LAPTM4B, MAPK15, KRT5, MYH14, ARHGAP21, CRABP2, DTHD1, RHOU, JAG1, TMEM59, TTBK2, CD46, PEDS1, RSRC2, ST8SIA4, SELENOW, SLFN13, MORF4L2, ELF1, CXCL14, LRWD1, ISG20, KIAA0232, SPAG17, FRMD6, IGFBP3, SERPINF1, LGALS7B, HSPH1, RAB11A, RGS22
Column: ppat.1009292.s005.xlsx-Mock-gene
Caption: of some of these same ISGs including GEM (Fig 4D), RIPK2, PIM3, and ODC1 (**S3 Table**)  List of all differentially expressed genes for each cluster from the tSNE for all experimental conditions in Fig 3.(XLSX)  Click here for additional data file

Paper: PMC7872261 (part 2 of 3)
